Paper: PMC6789122 (part 1 of 4)
Source: Rummagene, which extracts columns of genes from supplementary tables. Genes are given as human symbols even where the study used another organism, and not in the table's order.

Column: 41598_2019_50988_MOESM5_ESM.xls-Supplementary_Table_4-Unnamed_1
Caption: We compared the transcriptome profile of **4**  Supplementary Table 4
Genes (1844): NNMT, GSTM4, BAZ2B, MTDH, SUGP1, BBX, C5orf15, SURF4, RTN3, TM4SF1, LDB2, H2AC15, SLC22A17, BNIP3L, ZNF197, PCDHA10, TPT1, RPL10A, TEX261, PDF, ZDHHC6, SULT2A1, ABHD14A, PIGH, ICMT, PHKB, ZNF208, H2AC21, GSPT1, SCG2, EEF1B2, TMEM38A, PANK1, ATP5MF, ZNF595, SRPRB, ADNP, ATP6V1F, KLHL21, RPL36AL, CD74, KLHL29, BIRC6, ETHE1, RUSC2, EIF4A1, GAREM1, ERMP1, TCTN1, NDUFA13, PGRMC2, CHMP7, MIDN, ACSS2, GSTA2, BUD31, AAAS, NUP153, NAT10, HIGD1A, DCAF10, CCPG1, HMGB2, TAF7, C19orf12, MAFB, SUCLG2, RETSAT, GABARAPL1, ADI1, LGTN, SERPINB1, UBE2S, PURA, TRMO, SCCPDH, POLR2A, TAS2R3, MAP2K2, ALDH9A1, PDIA6, UBA1, CCNG1, FANCL, HLA-DRB3, C1orf210, MRPS35, ARFGAP2, RUVBL2, ZNF669, SIAH2, TBX3, SEPTIN7, MIER2, TSR2, SCARF2, IMMP2L, SAE1, ZNF506, MKRN1, NRBF2, TSPAN12, HDHD2, IPO4, PAK1IP1, INTS15, YARS1, CHGB, CNOT8, CDC42EP1, ACP1, TPM3, TESC, PSENEN, IK, KCNJ8, HARS1, ZNF835, DYNLT1, RHOG, BIRC2, RNASE1, CNST, PSMA1, DDX42, FSTL3, EDF1, UBE2K, DDX54, COG2, COQ8A, MCFD2, CASP9, ZNF512B, DGKZ, CHCHD4, SNRPD3, NDUFC2, KDELR2, PHYH, CPB1, COMMD7, SERINC3, CCAR1, RAPGEF4, PLEKHA5, NEDD4L, FMO2, EWSR1, PSMD11, TRIR, PIN1, RELA, CKAP4, PTPN1, ADPRS, TINF2, CSTB, ITIH6, STX18, F13A1, H2BC12, TUBA4A, ATMIN, RPL29, TNFAIP2, NAMPT, PXN, ZNF479, MARCKSL1, PPHLN1, NDUFA12, NR4A3, TMCC2, HDAC6, USP13, SCARB2, ZNF83, ZBTB38, ITSN2, LRRC32, SLC16A1, MAGOHB, ISY1, GALK2, PRMT9, TLN1, LANCL1, USP11, COL4A2, CCNH, RPL19, YWHAQ, TTC19, TMEM50B, COX15, EBAG9, TKT, SERF2, BAG2, TPP1, DYNLL2, PAFAH1B1, IFT20, TCEAL2, NCOA4, SPCS1, UBLCP1, NME4, GUK1, PRICKLE4, NAV3, SETD5, TRIP6, YWHAZ, MTHFD1, ARMC1, BOD1L2, SHFL, ZNF395, XBP1, EIF5, MAEA, ZNF219, ELAC2, LYPLA2, HIBCH, LRRC4B, CTNND1, DPM1, BAK1, COMMD6, IGFBP5, DDOST, SRSF9, FIS1, KIF5C, ABCA1, SMARCC2, EVX2, KLHDC2, SH3BP5, EEF1G, DMC1, DEPP1, TATDN1, FBXW11, CCDC107, SELENOT, CASD1, HSD17B12, CA10, ZNF852, NCEH1, HCRT, APIP, MYADM, EMC8, ECH1, TSPAN14, WDR77, SKAP2, ATRAID, ARMC7, RMDN2, DTX2, FBXL7, TBC1D15, ARF3, FBXO15, NUCKS1, SND1, ZBTB20, DCDC2B, POLR1C, PDE6D, CCNT2, SUPT20H, METRN, TMEM167A, PPIL4, MRPL54, VEZF1, SNX14, TMEM245, TSPO, SUCLG1, ACTB, NCKAP1, TNIP1, REEP6, FH, TOM1, SBF1, POLR1H, ZNF45, ADH1B, CDK5RAP3, TCEAL3, CD63, SMDT1, TMEM120A, MAGOH, TMEM25, GBP1, PCBD1, ARFGAP3, MST1, CRYAB, COQ6, EXOSC3, RPL41, CLIC1, GJA1, MATCAP2, TADA3, ZNF266, RPE, SDC4, GPX4, H2AZ1, EPHA10, VPS26A, COPS3, POP7, SYNGR3, ITIH4, PCM1, CRYL1, RAB11A, C18orf32, NHP2, TK2, ARL8A, PTP4A2, CPSF4, PSMG4, PRPF6, SLC33A2, FNTA, UBE2B, MAP7D1, TPM2, BABAM2, ZNF320, ARL8B, GPI, ZNHIT3, PEF1, NUDC, RPL15, RNF40, RDX, A2M, ITGAV, CNOT4, IFT81, ANTXR1, LPAR6, CRYZ, ADAM9, EPN1, FBXO7, ETF1, GTPBP4, PSMG2, NFE2L1, SP100, ATP6V0C, BIN1, CAMK2N1, IVNS1ABP, SNTB1, GOLGB1, RNF167, DNAJB14, SF3B4, ANXA1, APOC1, LEPROT, KPNA1, SCAF11, PIGQ, KDM3A, SPRED1, BUB3, TUBA1B, BACE1, VBP1, NRCAM, DBI, LSM4, KRCC1, TMEM128, LYRM2, ADISSP, STIM1, ECHS1, SYPL1, SRI, WDR82, ZNF717, HNRNPUL1, GALM, UNC50, ZNF7, REV1, MBIP, NCAPD3, ID2, VGLL4, RBM4, BSG, DSP, FADS1, SEC13, NGDN, GAMT, JKAMP, CLTB, HMOX1, ARV1, RYBP, RBBP4, LAMTOR2, GATA6, RER1, EML2, ARF1, MANBAL, POLDIP2, ASAP3, PLGRKT, RBFOX2, APOC4, CISD3, PSMA7, ENY2, ZMAT2, AKT1, MAPRE1, PDCD6, MAT2B, GET1, NSMCE3, PDCD11, RPP30, CAMSAP2, LPL, PTPN23, SH3BP4, ERN1, FKBP1A, FGFR2, PJA2, SRSF5, C1QBP, SLC25A17, HDHD5, ZNF679, MTCH2, DENND5A, OSBPL1A, CBX3, COX5B, SNX17, BLZF1, MSMO1, HERC4, RBBP6, PARM1, BBLN, EMC7, RNASET2, TCAF1, PDCD4, PLEK2, CD24, POR, RBM22, RPS25, POLK, IQSEC1, LTA4H, PON2, PDK4, MMAB, SNRPE, ACAA1, TIMM17A, SEC22C, TMCC1, SAP130, TRAPPC12, PNPLA8, SPI1, MEX3C, PARP1, RBM25, ALPL, UBE2I, PIP5K1B, ARL5A, TMTC1, TMEM41A, CDS2, DNAJB9, UCHL3, HSPA1A, UBA2, TM9SF2, MXRA7, ZNF676, BRI3, MAP3K15, FOCAD, STAM, AKAP9, ATPAF1, PRR14L, AGPAT5, DUT, DERL1, MRAP, ZNF226, RPS2, HSD17B10, PAICS, RNF10, MAD1L1, IPO5, RAB5IF, TENT5A, SPRYD3, RPL7, FDFT1, ESF1, ZNF562, CDC42EP5, IGFBP4, CD99L2, FBRS, CLIP2, USP47, CA11, POLR2E, IFT57, AP2B1, FOSB, KDM3B, DRG1, JAGN1, HEBP2, RAP1A, SRSF11, ST13, ARL6IP1, NMB, LHB, PALLD, TMEM250, XRCC1, PTBP1, BANF1, ARMCX4, BTG3, SPCS2, JMJD1C, RAB31, OXR1, RUSF1, SCT, TIAL1, MARK3, CHKB, XPNPEP1, SPTBN1, GSN, MT1X, PGM5, BTF3L4, MRPL21, ZNF440, NDUFV1, PSMC3, HLA-C, INAFM1, ATP5F1E, PRKAR1A, CANX, SNX7, EXTL2, GLO1, MICOS10, MRPL4, IFT46, MLLT11, SUMO3, GNG12, APLP2, FASTKD2, EEF1A1, PHF23, ATP5F1B, TRUB2, BNIP3, MIF, MSN, H2AC4, GTF2B, ZFP91, TMEM59, CCDC9, EIF3H, MAD2L1BP, ATXN10, LRRC42, SNAPC5, COL19A1, DAAM2, HDLBP, NIPSNAP2, HPS5, CIAO2B, RPL7L1, CCL2, METTL9, CD151, MRPL32, BST2, CD81, TMEM205, ITFG1, MBNL2, TRAPPC1, METTL5, PRKAR2B, GCLM, UBE2V2, AARS1, PPIAP59, EGR1, PGAP1, PTH1R, CST3, SPR, RNF130, ZCCHC14, KEAP1, ACIN1, GAPDH, LAPTM5, PSMA6, CD59, SMG7, HM13, RBMX, STAR, CST4, RNF213, CAP1, SLC31A1, USP9X, GPCPD1, FTL, FITM2, ATP5MC1, ALG12, DHX40, USP48, SNX9, UHRF2, CADPS2, ATP1A1, PPME1, FGFRL1, MRPL46, ARPC5L, RTL8A, TBC1D4, LRRC75B, GRB2, ZFAND1, CAT, ERH, LYVE1, ZNF569, MRPL43, EEF1E1, RBMS3, MNT, KHDRBS1, LUC7L, SELENOM, CYC1, ECI2, NAP1L5, EIF6, ATP5F1A, ARL1, ANXA5, CREB3, RLIM, MGST1, SELENOO, TUBB2A, ACTG1, YPEL5, RPL8, WFS1, TST, ARL6IP4, PCGF3, NXF1, GRK2, RAB8A, ACAA2, CYB5R1, RGS2, ERGIC2, HK1, HNRNPA3, PRPF19, PRDX2, VHL, TCEA1, ZCCHC2, EPHX1, NAB1, TBC1D23, RARRES2, PMM2, HAUS5, REPS1, CKS1B, ZNF616, SNCG, AOPEP, ZNF724, ARPC1B, ZCCHC17, NIPSNAP3B, ANKRD17, CD300LB, CUL4B, SEPHS2, SNRPD1, SLC35F5, CRAT, USP2, GDI1, PPIAL4A, PSMD1, GNB1, PMVK, URGCP, SRPRA, SCD, MICOS13, BYSL, PRM3, DYRK1A, DNAJC15, SYNE3, ZNF16, CTR9, ARMCX3, VPS28, VWA5B2, LUC7L3, LSM2, MKKS, OAT, OGT, ZEB2, GLUD1, DHX9, ATP6AP1, VKORC1, RNF144A, DZIP3, PHPT1, LDLR, IDH3B, TAOK2, NASP, H3C12, MFF, GFOD2, MBD4, TSPAN3, TMEM135, HLA-A, MTCL2, CEACAM19, ZFP36L1, ISCA2, GDE1, H2AZ2, DCUN1D5, TSPAN31, MPC1, FAM168A, USP32, CLN3, DENND4A, LETMD1, SERINC1, NUP37, ANXA11, PIGP, ANTKMT, UCKL1, EIF1, PSMA2, NELFA, SCAP, KLHL2, NFIA, WASHC4, MAST2, CTNNAL1, LARP7, CCT4, ODR4, FKBP2, AP2M1, LMBRD1, RGS10, PTGR1, MORF4L1, JADE2, NDRG2, JOSD1, DDX3X, TCF4, IRS1, PPP1R7, SCFD1, IL1R1, ASB8, ZNF491, NBAS, SCAMP3, RPL27A, RAD21, SLC29A3, TRAPPC3, NGEF, ACADSB, SCO1, LDHB, GNAS, SLC12A2, TMSB4Y, STOML2, NECAP2, SMAP1, NDUFAF3, TIMM50, RBP1, C11orf96, WWP1, SLC3A2, ZNF347, BMF, ARPC3, NDUFA10, RTN4, RAB8B, ABCB4, ZNF639, RPL21, CCDC69, SLC25A3, MCM7, MACF1, NDRG3, PDXK, RPS23, MTARC2, EI24, USO1, GLT8D1, KDM6A, SPOCK2, GANAB, MBD6, SLC25A23, HNRNPA2B1, TAX1BP1, COL15A1, MERTK, RNH1, RPL23A, DHRS1, LARP4B, COPS9, VPS18, EEF1A2, PRKCSH, KLHL36, STAT3, WIPI2, RWDD2A, OBSL1, RPN2, SAP18, VPS37B, TM9SF4, PPIB, AIMP2, ZFP36, HDAC2, GPRC5C, LSM10, PRELID1, TRMT6, MRPL40, OLFM1, METTL3, RNF11, MAN1B1, ZNF10, NUTF2, PPA1, C10orf105, SELENOS, GPR27, RGS5, KCTD3, HSP90AA1, SERBP1, PPP2CB, ZNF699, FAM222A, DNAJC1, GNS, SLC25A28, MT2A, NDUFB10, SART1, TRAM1, DCTN4, PTPN12, CDC37, ZNF25, MTPN, USP6, NCSTN, PDHX, EIF2AK3, TPM1, IFI30, DNAJB1, SLC26A2, TMEM126B, TERF2IP, HSPD1, PHLDB1, LNX2, MZT2B, PARN, CAST, RPL24, ZBTB24, RASSF4, GNAQ, DDX27, CTH, TOMM34, CD58, MARCHF6, CKB, CTNNBL1, RPS3A, MRPL37, SPATA3, LAPTM4B, RSPRY1, ACAT1, RPS7, RGL2, LCP1, ZFR, GSTA4, NECTIN3, EPB41L3, MARF1, NIPSNAP3A, DUSP8, MCOLN1, PRELID3B, TMED10, TMBIM1, NFKBIA, TXLNA, LYRM1, FLII, FBXO38, HDGF, C1QB, FIBP, IFITM3, LONP1, CHMP4B, PQBP1, SRRM2, CBFB, SBDS, NOL7, CAPZA1, RPS19, CALD1, SART3, ITGB1, MTA1, MSRA, NSDHL, MPST, SMARCB1, BUD23, TOMM20, PFN1, ATP5F1D, ETV5, IL18BP, MED19, ARRDC3, DPF2, XPA, IDH3G, ATF4, RGL1, HSPB7, IDH1, GDI2, JUND, DAP3, MS4A7, PSMD3, BLVRA, VAT1, WASHC5, VDAC1, LIMS1, NUFIP2, CTNNA1, NR4A2, ATRN, LAMB1, ALDH1L1, KRIT1, KRR1, GSTA3, ACSL3, SNAPC2, SPTSSA, DLK1, PPP2R5C, HIF1A, SPRY4, CXCL12, ANXA7, ALAS1, ATP6V1C1, CCN2, DNAJA2, POLR2L, LAMC3, SORCS3, ELOVL5, AIP, EDA, CAV2, STARD10, PSME2, TBC1D2B, SULT1A1, SNRNP40, LRP10, RBPMS, GATAD2A, PCP2, KANK2, DUSP1, STAB1, NCBP2, ZMAT1, GPN3, DIS3L2, GRSF1, GBA1, CETN2, HLA-DMA, ZNF844, YIPF4, TVP23B, GPR183, RAB18, GPX3, NT5DC1, RPS10, RPS27A, GOLPH3, VIM, QPRT, SEC61A1, GSK3A, RPS21, TRIB2, TMEM147, LRP11, FBXO9, SPARCL1, NPTN, FAM229B, PHF10, PSMC1, ASB3, UQCRFS1, ABCC3, SESTD1, SLC12A9, NHERF1, NARS2, PPP1R14B, STARD7, PPP1CA, ATG13, PTK2, CYYR1, COG7, MLX, MCL1, LIMS2, NLGN4X, RNF114, DLD, ZFP36L2, IP6K2, CENPT, HSPA9, TYW3, ATP5MC3, SMCO4, TRMT112, PARVA, TCIRG1, ASAP1, DYNLRB1, PTGES3, CHGA, CYBA, SMIM20, IFT122, PRR14, SDHAF2, G3BP1, NUDCD3, HSPE1, ARL6IP6, BTN3A2, CYBB, PRPS2, CEBPZ, ALDH3A2, TRAPPC6A, NCOR2, FNDC4, HEBP1, GLUD2, PPP1CB, TFE3, PGLS, BLOC1S2, RPL13A, TBC1D10B, UBP1, MC2R, DUSP3, HSCB, SSBP4, CPM, CSGALNACT2, KANSL2, CCT3, ZMIZ1, KLF10, SDR39U1, UIMC1, DUSP7, MTG1, HMGB1, STIP1, GLUL, POLR2F, TUB, UBB, PRTFDC1, SRA1, NDUFB6, UVRAG, RBM5, NUCLEOLIN, G6PD, CFL2, TXNIP, LLGL1, DUSP6, ZNF470, TMEM179B, PCBP1, FUCA1, AGAP1, VPS36, SARNP, BZW1, RBBP7, EXOC1, LMNA, MIER1, ZNF383, TTLL3, RAD17, FERMT1, POLR3B, CDKN1B, SUPT6H, AP1S2, MRPL47, BHLHE40, TRIAP1, ZNF358, TIMP3, RNF220, ADIPOR1, SLIT3, NGLY1, MRPL17, ALG3, CD302, SMARCA4, CKS2, PPAT, RBMXL1, RSL1D1, XRN2, AP3B2, TUSC1, HMGA1, QDPR, SESN2, TXNDC12, PGAM1, EBNA1BP2, SULT1A2, PSMA5, SCOC, MAPRE2, TMBIM6, SLC5A3, COG1, DOCK9, TSG101, ADH5, DAPL1, ACAD8, EIF5A, MVP, PDHB, MAST4, RDH11, ETFB, MAGEF1, TPR, CREB3L3, CCL4, INSIG1, FKBP10, MRAS, ERBIN, ATG3, VTI1B, E4F1, TSR1, ZNF124, PLOD2, DAG1, HAGH, CFAP298, HACL2, C1D, HNRNPU, FCGBP, MRPL27, GMPR2, CSNK1D, GADD45GIP1, VWA8, LAMTOR1, RNF166, MRPL19, SMS, VPS29, SDHB, ASB4, HLA-G, SLC39A1, ZNF331, STX4, HNRNPA1, PPP1R15A, AIF1, EIF2S2, FOS, PSMB2, CYB5D1, CYP11B2, KPNB1, LSG1, COPG1, SLC40A1, RAB20, SNRPA, PTTG1IP, SRSF2, SNRNP200, NOP53, FXYD2, SRSF3, PSMA3, LPP, TARBP2, HNRNPC, SC5D, YME1L1, ELAVL1, GNL3, EXOC4, ARL2, RNF139, PARP2, PA2G4, DAB2, ZNF99, BAG3, C1orf122, PAPOLA, CPT2, SDCBP, RILPL2, NTMT1, FLVCR2, AADAC, STK10, CNNM2, NDUFB8, EIF2B1, ERLEC1, PITRM1, POLD2, HNRNPAB, STX5, C6orf62, ALG5, SPART, CASP5, FBXL5, TCEAL9, GCSH, PGAM4, SIVA1, MARCHF5, METAP2, ZBED1, CCNY, RNF150, PDK2, PAIP2, CREM, PTPA, GGT5, C11orf24, TPI1, NHLRC2, AARSD1, COX6B1, MRPS2, DNAJC4, PCNX1, VSIG10, ASXL2, CDK16, DBT, PIAS1, UBE2Q1, MTIF3, KCTD20, STAU1, HSPB1, SYBU, HNRNPD, PLSCR4, ZNF407, TACC1, CHCHD7, GYG1, RNF6, SSR4, ALG14, LTAP1, NOL9, ZNHIT1, CAPRIN1, CYB5B, GBE1, GAPVD1, HAT1, ADH1A, ZNF267, KAT6B, KCNJ5, ZNF318, CCL20, SMIM14, NPC1, TUBB, INIP, CSGALNACT1, CHPT1, PHB2, AATF, CAPN7, ERP29, PLPP3, PPARA, HOXB3, APP, VLDLR, PDE2A, RBM42, UBE2D2, IDUA, ZNF860, CALHM6, KRTAP5-3, DAND5, TMSB10, PPM1G, COX17, METTL16, WDR45B, TMEM167B, IFITM1, IRX3, PBXIP1, ATP6V0D1, MAP4, RAB14, NINJ1, AKIP1, ATP2C1, GET3, MEGF6, PABPN1, AKR7A2, FTH1, FDPS, NR2C1, CNIH1, SCML1, MRPS10, SEL1L, STRN4, CD55, WDR33, COX6A1, VRK2, NRIP1, ALDH7A1, ATP1B3, PSPC1, NRXN2, CCSER2, EPM2AIP1, MRPL36, MLXIPL, HMGCL, LRRC8D, RPL18, NHSL3, CHID1, GARIN1B, COL18A1, CALM2, ZNF431, PEPD, TMEM14C, KRT71, RARS2, DNPEP, AXL, CSNK1G1, PREPL, SPATA20, MGMT, SSR1, TXN, SWI5, RPL17, CNIH4, MKNK2, GLA, CD14, LRRN3, PPP3CB, VPREB3, ZFHX4, RPS11, SMARCA1, IER3, GNE, GALNT18, LYPLA1, LCN12, TBL2, TMEM64, DYNC1I2, YBX1, MYG1, ZNF37A, EIF4B, TANK, SNX3, GPS1, SNF8, ABR, BORCS7, COMT, ZNF273, ABITRAM, MYH11, EVI5, RPL4, ZNF224, WDR1, SEPTIN6, MACROH2A1, EDEM1, UBE2NL, HACD3, ACTA2, PFKM, LIMA1, SNRNP25, USP4, PCBP2, YBX3, COASY, MRPS22, ANKFY1, CCNC, PPP3CA, SFPQ, SLC2A3, FXYD5, NFE2L2, RPS14, LSP1, ZSCAN18, LSM14A, ELP6, MAN2C1, U2AF1L4, TIMM17B, CPNE1, ZRANB1, PINK1, BACH1, NICOL1, LZTS2, TCEAL1, SDC3, PTBP3, MLEC, ARPC5, PLAGL1, FADS2, ITM2B, SLC2A8, FBXO44, RANBP2, PMP22, RAB2A, DMTF1, C11orf58, MED12, RBM39, LUC7L2, RHOA, HMBS, HTRA1, CPSF1, CSNK1A1L, MBOAT7, RPP21, TIMM23, GFPT1, TBL1XR1, ARMCX2, EXOSC10, CCDC82, IMMT, CCS, RAB11FIP2, PBX3, SDSL, ZNF155, TTC3, TMEM230, ABCF3, CASC3, DPM3, ABCD3, ZNF419, LGMN, ATXN7L2, HADH, NUMA1, UFC1, DCAF6, RBMS1, CSF1R, DVL3, CTSA, BTG1, FKBP4, CNPPD1, RPLP0, SLTM, BBIP1, TRPT1, CBX6, PRKACA, NSA2, ZFAND5, GNPTG, ACO2, GSTP1, RABGAP1, ZNF587, TALDO1, CCDC183, NSL1, ECM1, PPOX, SPARC, UTP4, ZRANB2, NAV1, TXN2, ZNF718, MYL9, YES1, MXRA8, WNT7B, TCEA3, DCTN1, PPCS, DLC1, ZNF765, DEPTOR, C9orf78, BBS2, BAZ2A, PDZD11, REX1BD, FNDC3A, ATP5F1C, GRHPR, RPSA, PCNA, PRKD3, TSEN34, DYNC2LI1, PRPS1, CPEB4, ZNF486, RCHY1, TMEM203, GHITM, ZNF160, SLC25A36, SEC14L1, NTPCR, NSMCE2, MTX1, RHBDD2, COX8A, ZNF875, SYNCRIP, UQCC2, CYB5R3, ACAT2, PIGT, AOX1, PSMC5, DHRS7, CFAP299, YWHAH, HACL1, KPNA3, SUGT1, LGALSL, TIPARP, ZNF519, CYB561, ZNF433, PTGIR, DHX32, ZNF564, TNFSF10, WSB2, EMC4, UBE2L3, PORCN, RAB5A, BTF3, IDH3A, TRIM2, DERL2, STT3B, TGFBR3, MRPS18B, TUSC3, STRADB, CERS2, DHCR24, ZNF404, MT4, UBC, IGFBP2, SLC35B2, RACK1, PAM, RPS28, TCEAL8, COX6C, ABLIM1, NRDC, SLC11A2, ZNF618, TMEM123, RPS6, TRAF4, CGNL1, NME2, SRSF1, KDR, MYC, GRAMD4, LAMP2, MAPK10, PPIC, HYAL1, GTF3C3, RPS9, ACSL4, SUPT4H1, RPL6, BEX2, TATDN2, SMPDL3A, FAU, EIF3A, SLC1A3, PSMC6, PRDX5, EFR3A, IFI16, NDUFB7, AGO2, CD320, PLP2, ALKBH5, SLC23A2, TMA7, RPL23, ANP32A, RUNDC3B, GPC1, RABL6, OXSR1, DGKA, VEGFB, PPP2CA, ZNF429, THBD, CAAP1, DTX3, ZMYND8, PPM1A, ALDH1A1, HLA-DRA, FBLL1, HSD3B1, DECR1, IDI1, YWHAB, IDE, NEDD8, KCNK3, ASAH1, CFH, LCMT1, TNFRSF14, UBE2R2, ZNF85, APEX1, DCAF7, SGSH, DDX21, ZNF205, SMNDC1, MTLN, WHRN, ARID4B, KDM2A, TSFM, ADAMTS1, FTSJ1, SKIC3, SH3BGRL, MRPL24, PPP1R14A, PPCDC, KHSRP, MRPS7, MAP1LC3B, ZNF430, ANAPC13, TMEM9, FTO

Column: 41598_2019_50988_MOESM12_ESM.xlsx-Supplementary_Table_11-Supplementary_Table_11_List_of_RARα_target_genes_and_regulation_in_APA_A_vs_control_adrenal_and_APA_B_vs_control_adrenal
Caption: We compared the transcriptome profile of 48 APA and **11**  Supplementary Table 11
Genes (496): DHRS9, CCND3, FGF3, PHC1, TGFB1, OXT, F3, IHH, OPRK1, SLC18A3, NR2C1, IL6, SULT2B1, CD164, INS, ZFP42, IL6R, CP, ADRB1, THRSP, PPARG, CHAT, STRA8, LYN, VDR, MUC2, HOXD4, RET, COL1A2, MMP9, ALPI, MAPK1, APOC3, ENPP2, CYP4F2, TCERG1, ITGB4, DCT, FKBP1A, CDH2, IL12B, NRDC, WNT8A, SLC5A5, PDGFA, ARHGAP5, RUNX3, NTRK1, TMSB10, RB1, ABCC2, HOXA4, CXCR5, CD38, APP, PLAT, MST1, SLC10A1, FYN, ERBB3, FSHR, SUPT4H1, MME, AGTR1, CYP7A1, FOXA2, DAG1, ACTA2, DAB2, TFRC, TGFA, TFAP2A, NRIP1, STARD3, B3GNT5, HBEGF, SOD1, AFP, ABL1, AANAT, SLA, TOP2A, APOA2, HNF1B, RAI14, SPN, DDX17, STAR, NR4A3, TAT, SP100, RAI2, SLC8A1, NKX3-2, CYP26A1, HOXD11, HSD11B2, FGFR3, FOXA1, STAT1, KCNH2, ICAM3, KLK7, GPRC5A, NCF2, DIO1, CAMKK1, FAS, MT3, KRT19, SLC2A4, MAX, IGFBP2, SLC27A1, FGF9, GRP, LPA, BTK, CDKN2B, BGLAP, CASP1, RTN1, KRT2, COL7A1, CDKN1A, NR3C1, CDK1, EIF2AK2, CD58, PRLR, NDRG1, IL1B, RARA, CSF1R, TAMALIN, KITLG, CTSG, RNPEP, MYC, NR2F2, FGF1, SPP1, BCL2, KRT8, NR4A2, ADAMTS4, HSP90AA1, MYBL2, SAT1, PECAM1, JUN, CTSD, PTHLH, VIM, LPL, FBP1, ASCL1, RTN3, KRT6A, NR2F1, FGF4, NPPA, MPO, BMP4, TERT, BMP2, KRT10, KRT7, NTRK2, SHH, FGR, CYBB, PTH, CCL2, PTPN13, FOLR1, IL2RB, ICAM1, NPY1R, FOS, EFNB1, LGALS7, CASP3, CEBPE, CAMK2A, ADH1A, SELL, HSD17B2, PCDH11Y, SH3D19, BIRC3, EVX2, S1PR2, NME1, MYCL, DHRS3, PTGS1, FGFBP1, IGFBP6, LGALS3, LAMB1, PRNP, TH, GCK, LMNA, PCDH11X, EPO, IRF1, CNTN1, ERRFI1, GPX2, TSHB, HOXA5, PRKCB, FBP2, FOSL1, LEFTY2, PCK1, COL4A1, PTH1R, DSC2, PCP2, VIP, RBP4, RBBP7, AR, MMP13, ITGB5, GJB3, IGFBP5, ADH1C, KRT13, STON1, NES, BST1, FOLR2, GATA4, CRABP2, ITGAV, ODC1, HSD17B1, GBX2, SFTPB, KRT4, ATP1A3, LEP, TIMP1, EMP1, GH1, DSC3, ADCYAP1R1, ABCB1, TGFB2, S100A7, MSX1, TGM1, MEIS1, IBSP, ITGB3, MSX2, REXO2, NGFR, SERPINE1, FASLG, NRGN, CFH, VIPR1, GRN, GNRH1, TGM2, NR2C2, BMP7, FXYD3, MMP3, CRYAB, MMP2, MDK, TRMT2A, OLR1, NCF1, HNF4A, SERPINC1, LGALS1, MUC4, IGF2, KRT18, SREBF1, RARRES2, LDHB, ITGB7, ITGB2, THBD, IGFBP4, MMP11, RARRES1, PLAU, TGFB3, EDN1, PKM, IVL, DDX1, KRT5, DSG3, LEF1, IFNG, OPRD1, PTEN, IGF1, SAG, HCK, GRIN1, ACSL1, BIRC5, RGN, HOXC5, FGF5, CCNE1, SFTPA1, MUC5AC, ETS1, TRH, SERPINH1, GSC, CETP, GSTP1, CD44, STS, IGFBP3, CD59, SNAI2, EVX1, NPY, MBP, PPP3CB, SDC2, CXCL8, ERBB2, IL2RA, FGFR2, WNT3A, CD82, WNT1, SLC9A1, NOTCH1, KPNA2, ITGAL, NOS2, AKR1C3, PTGS2, S100A8, RARG, PRAM1, DEFA1, HGF, SLC9A2, NR4A1, PLP1, MMP1, NOS3, RXRG, ADCYAP1, IL2, RXRA, EGR1, CSN3, DIO3, OTX2, SHMT1, FCER2, CTSB, ARNT, CHGB, CYP1A1, BHLHE40, JUNB, CSF1, ITGA8, KRT1, DRD2, SMYD5, MZF1, PDGFRA, RBP2, CRH, SPARC, VCAM1, COL1A1, DPYSL3, CDH3, HOXD13, HOXB4, ASMT, TNC, PPP3CA, IL1A, MUC5B, IGF1R, MCL1, PRKCA, GSTA4, SPRR1B, FSCN2, GFRA1, SERPINB2, HOXA1, CTSK, RBP1, SFTPC, RHO, TP53, FGFR4, HNF1A, IKZF1, MYCN, MEOX1, NTRK3, ITGAM, CHGA, ACADM, SLC2A3, SERPINA6, HOXD10, SOD2, ADAMTS5, FASN, OAS3, FGF2, POU1F1, PTMA, VEGFA, UCP1, AHR, ALDH1A1, FUT4, AMBP, STRA6, PTK2, CDX1, CDH1, GAP43, MYB, ERBB4, PLAAT4, CA2, PPARA, CR1, POU5F1, SLC2A2, APOD, CRABP1, VEGFC, TYR, PIK3CG, DBX1, ASCL2, COL4A2, CTSL, RARB, ACTA1, NR6A1, CYP24A1, DBX2, EGFR, LTF, OPRM1, CNTFR, PDGFRB, GDF5, KRT17, MC1R, NOS1, CAMK2D, CITED2, INHBA, COL3A1, KRT3, H1-0, HOXB1, GJA1, GATA6, UCP3, PTAFR, CLTA, MGP, GATA2, CSH1, PITX2, RANBP1, LHX1, TRPM2, APOA1, UCP2, PTGDS, CTNNB1, WT1, SOX9
